Source: Rummagene, which extracts columns of genes from supplementary tables. Genes are given as human symbols even where the study used another organism, and not in the table's order.

Genes (10): BRCA2, CHEK2, HOXB13, MLH1, MSH2, MSH6, PALB2, PMS2, TP53, YES1
Column: v1.xml-Table_2-Genes

Genes (12): ATM, BRCA1, BRCA2, CHEK2, HOXB13, MLH1, MSH2, MSH6, PALB2, PMS2, TP53, YES1
Column: jmg-63-10-s005.xlsx-sTable_3-sTable_3_Associations_of_pathogenic_variants_and_polygenic_risk_score_with_incident_prostate_cancer_in_GHI

Paper: PMC13638315
